Paper: PMC8526564
Gene lists read by software from the paper's tables and supplementary files (Rummagene). Names were converted to human gene symbols, whatever the organism studied; row order is not kept.

Column: Data_Sheet_2.xlsx-Table_S2-Table_S2_qRT-PCR_primers_in_this_article
Caption: mimics were synthesized by GenePharma Co., Ltd., (Shanghai, China); the sequences are listed in **Supplementary Table 1**  Click here for additional data file
Genes (12): KCNK2, TOB1, MYOD1, ANKS1B, PLCL2, LRRFIP1, SGCD, MYH6, MYOG, GAPDH, LMO7, ITSN2

Column: Data_Sheet_2.xlsx-Table_S6-Table_S6_Predicted_taarget_genes_of_miR-218-5p
Caption: mimics were synthesized by GenePharma Co., Ltd., (Shanghai, China); the sequences are listed in **Supplementary Table 1**  Click here for additional data file
Genes (433): PRKX, KCNH1, NRXN3, KLHL29, LGR4, PEX5L, KCNN3, RPL31, ZBTB34, LRP1B, MOB1B, RASGEF1A, CTNNA2, CCNK, RYBP, LRRFIP1, PPARGC1A, PURA, KMO, CELF4, RNF38, XKR4, DLG2, SV2B, DIP2A, RELN, ADRB1, ZFY, UBE2H, WASL, CACNA1G, CPNE8, TXLNG, SERTAD4, UBE3A, DOCK9, TMEM163, SHISA6, SPRED2, ZRANB1, BBX, CEP85L, GJA1, PIEZO2, TENM3, DPP6, SFMBT1, CLCN3, ELMO1, RHOBTB1, RAPGEF4, CCN2, PDE7A, SLAIN2, RNF139, GRM3, NAV3, SIK2, ADIPOR2, RABEP1, SOCS6, RNF103, BICDL1, RBM47, YPEL2, INSYN2A, SLC17A6, PTPRM, VPS37A, CALM1, RAPGEF2, CTNND2, ASAP1, SOX5, CNOT2, LRRN1, HIC2, SYT1, TMTC2, SLCO5A1, PAK3, PAIP2, ITSN1, REPS1, CNTNAP2, HS6ST3, RORA, DNAJC13, THRB, RFX3, PDE8B, CADM2, USP34, SPAST, PRKG1, KCNQ5, PTPRR, ST18, BIVM, CSMD3, IDH3A, LMO3, ZFAND4, DPY19L3, DCUN1D1, VASH2, SASH1, POTEG, PUM2, KAT8, POTEM, SPAG9, CLK3, ARHGAP17, MYT1L, PAN3, ADAM10, MAN2A1, POU3F3, WDR47, NFATC3, TCF12, DR1, ADGRL3, SETBP1, PTPRK, PLPPR4, ARPP19, UBE2E2, USP32, PTPRG, SLC38A1, CABLES1, NAA15, RGS20, TPD52, HECW1, EBF1, EXOC5, SNCB, KDM3B, ANKS1B, SREK1, HIVEP1, EFNB2, CCDC6, BRPF3, MBD5, FBRSL1, SLC35F1, AGO2, KCNJ6, DAZAP1, AGO3, C6orf62, KPNA4, ZBTB20, LIMD1, CACNB4, MARCKS, RAB1A, TBX15, UBR3, GUCY1A2, MAGI2, RUNX1T1, USP31, LRRC7, PTPRN2, UBE2G1, WDR44, SERBP1, SGCD, SLC6A1, TSHZ2, PHF6, SENP1, PPP2R2C, RPS6KA3, VIRMA, KIF2A, PLCL2, ARHGEF12, FBN2, TOB1, ELL2, APPBP2, MEF2C, LHX1, TXNDC5, STXBP5, AFF4, ONECUT2, JADE1, HLF, SHANK2, TRIM71, CHD6, ATRX, HERPUD2, FOSL2, MITF, GNB1, KLF9, FGFR2, YY1, NEXMIF, ASIC1, SORCS1, LRIG1, HOXD10, MCC, RNF220, KCTD9, PTRH2, SHOC2, MTF2, HMGB1, NRXN1, GRIK2, JDP2, RCOR1, SALL3, SATB2, ZC4H2, ARID4B, PUM1, MIER3, KLHL11, TNIK, ELOVL5, FAM3C, ROBO1, CDH2, HOXA10, TOX3, LRIG3, BMI1, ABI2, ZNF654, ST8SIA4, SKIL, SERTAD2, C5orf15, ANKRD44, FOXN2, TANC2, TLL1, RIC3, AMMECR1, TMEM132B, LHFPL6, FUBP1, HS3ST2, PSME4, TNC, TAOK3, RIMS1, ROBO2, OBI1, COPS7B, PLD5, BAZ2B, AP1AR, DPF3, DACH1, ADGRG6, TRIO, JADE2, UBE2V2, WDR48, KCNH5, SHC3, KIF13A, GALR1, GRM1, ABRAXAS2, BCAT1, ORC5, FRMD4B, SMPD3, EXTL3, NF2, PSD2, NMT2, PHAF1, ADGRB3, PAX2, RPS6KB1, CTTNBP2NL, FIGN, ERC2, GLCE, GABRB2, TTC39C, BCL9, EIF3J, LHX9, MCAT, TRPC3, EBF3, KCNA1, INHBB, KCND2, FLRT3, FRMPD4, RET, TACC1, ARK2C, TBC1D8B, EPHA5, ROCK1, BPNT2, SEMA6A, COMMD3-BMI1, RGS17, JMY, PAG1, TFAP2E, SHC4, RORB, PCDH1, ARHGAP5, ATXN2, SERPINI1, SOX6, GSKIP, ZFYVE28, CDC42SE2, MINDY2, SLC22A23, SPHKAP, MYO5A, SOX11, USP6, LMO7, DDX6, ACSL1, USP9X, SH3KBP1, SEC14L1, KCTD16, PTPRA, INSIG1, ZFX, RABGAP1L, GPR137C, L3MBTL3, SPOCK3, CBX8, SGCZ, SDC2, GOLT1B, MSI2, NFIA, SH3RF1, LDLRAD4, FOXP2, SHISA9, SLITRK6, METTL21A, LRAT, FAM20B, DST, UGT8, RHOQ, PDGFRA, PIAS1, HAPLN1, KCNK2, MBNL2, CARMIL1, SORBS1, PTP4A1, SESN3, CPEB2, NBEA, AGAP1, NMNAT3, BIRC6, SPRED1, GRIP1, SPSB1, GPRC5B, STXBP1, KLHL13, TCF20, FCHSD2, TRHDE, RBBP7, PKP4, POMGNT1, CDH4, SNX4, CCDC144A, PPP2R2A, FRMD4A, RAB6C, SMG7, NPY1R, PCGF5, KCNAB1, NPAS2, MDGA2, CREB1, CERT1, LGALSL, RIMBP2, PLXND1, RAB8B, ACTN1, PPP4R2, TP53INP1, SLC12A2, SLC24A4, TMEM184A, HS3ST3B1, CNTN1, LARP4B, CELF1, WDR26, CNNM2, BCL11B, GNAI3, ARF6, MPPED2, BICD1, INTS6, RAD52, KCNB1, THOC2, ZNF462, CA2

Column: Data_Sheet_2.xlsx-Table_S6-Unnamed_1
Caption: mimics were synthesized by GenePharma Co., Ltd., (Shanghai, China); the sequences are listed in **Supplementary Table 1**  Click here for additional data file
Genes (889): EPGN, PTPRM, UBE2V2, CCNY, P3H2, SHISA6, RO60, LRAT, PRKG1, PDE7A, NKIRAS2, TRAF5, VTCN1, MAPK8IP3, INSIG1, NOTCH1, LRRC26, BIRC6, DPP9, KDM3A, WASL, DDC, KCNB1, SLC12A2, CABLES2, ADAMTS19, CD226, B4GALT4, SESN3, PURG, IRAK1BP1, ANK1, CADM2, CDX2, MYO1C, XIRP1, CMTR2, ASIC1, MUC2, GNB1, DAB1, RUNX3, EXD2, SLC14A2, APPBP2, VPS37A, PANX2, TRABD2B, DCUN1D1, ZFYVE1, ARHGAP11A, KIF13A, PAK3, MSANTD3, BRF1, MAN2A1, ATP8B3, TMEM132B, BBX, ZFYVE21, CTBS, SOX6, SLITRK6, MEGF9, MYO5A, ASAH1, ACSL1, ESYT2, INA, SS18L1, MAGI1, PPP2CB, DAAM1, CRB1, FLVCR1, PKP4, SLCO4A1, CEP55, UBR3, CHST3, CCDC6, PRPF39, SGCD, PGAP1, NR2C2, ANXA13, RASSF6, FAN1, MKX, CTSO, DIRAS2, H6PD, SCN4B, RASSF2, GPR149, MLX, GPAM, EGR1, GABRD, PTP4A1, NKRF, PIK3C2A, TOX3, TASOR2, DCT, RDH14, PKNOX1, DOK6, CDH10, TBC1D30, LHFPL6, IDH3A, PHF6, INTS6, TPCN1, WDR48, NBEAL1, MIER3, ARL8B, TSPAN2, PDC, LRRN1, LTO1, SYNE3, FAM171B, ABRAXAS2, MXD1, ORC5, SFMBT1, SEC24D, CHMP7, LDLRAP1, RBP4, SPHKAP, LXN, VSTM2A, PLCL2, ARRDC1, RECK, FLRT3, NSF, DOCK3, DCAF10, SERTM1, LRCH1, SH3KBP1, SP4, PCOLCE2, PTPRR, RNF111, ONECUT2, PTPRA, TOB1, SDK1, PCMT1, EPHA5, SV2B, SH3RF1, RGS20, CHRM2, HLF, SYS1, EXOC5, ZNF644, PRDM11, TPRKB, SNAP47, PEX5L, ZEB2, CCR6, TNC, GABRG2, UBE2H, ALS2CL, BCAT1, SEC14L1, SALL3, GRK5, GPC6, PANK3, TBC1D8B, RAPGEF4, PREX1, MIIP, TMEM169, MITF, CSMD3, RGS7, SLC30A9, DYRK3, SLC17A6, TRPC3, CEMIP, ZNF750, PSD2, ZNF800, SORBS1, HECW1, PITPNM3, NOX4, EXTL3, ETNK1, SLC6A1, GGCT, SMYD3, SLC39A14, GSKIP, ANKFY1, TMEM74B, NMT2, RAB1A, LGR4, HOOK1, AGO1, BRPF3, SASH1, CCDC3, CHSY3, CCDC191, TRHDE, PPA2, MYPN, BOC, TANC2, RCOR1, RNF38, MEF2C, RIPOR3, SOCS3, OBI1, CPNE8, TTYH3, SLC18B1, NAPG, MBNL2, ZCCHC24, PDE1C, HTR4, KLF9, EBF2, THOC2, PRLR, EDN3, TTPAL, KCTD15, GALNT11, PDE8B, KCND2, MPZL3, ADAMTS5, TRMT61A, PPP2R2A, CDS1, NEXMIF, ASB14, PIKFYVE, SPINT1, SSBP2, RFX3, FHOD1, MCF2, FAM219A, RHOJ, GLCE, THRB, TP53I11, HSF5, TRPS1, SEC23IP, POU3F3, SNX4, SCIN, SCRG1, PCNX2, KCNH7, VPS29, JDP2, ARFGEF3, CBX7, PDE1A, BHLHE23, ZBTB20, RUFY2, PGM3, CREB1, GZF1, KLHL11, WDR33, GNB1L, KCNB2, LGALSL, MTF2, IL17C, SERINC5, PIGV, ZMAT4, CEP85L, PAIP2B, ISX, SORBS2, ARHGAP32, POLG, DPP6, RAB3IL1, PIEZO2, COPS7B, RET, LRRFIP1, HYCC1, MB21D2, FAM20B, SGSM3, HIVEP1, COMMD2, BCL2L13, HOXD10, RUNX2, ACSS2, SNCB, GLTPD2, GRM1, CACNB2, CHCHD2, CHST8, ZNF254, NFATC1, C14orf132, NAV3, GRIK2, FOXN2, RNASEH2B, FRMD6, KIF21B, NCBP2, VAT1, BRINP3, FBXL3, KALRN, FEM1B, LRCH4, SEC61A1, DACH2, IL12RB2, GPR85, NOTUM, SLCO5A1, SH3PXD2A, ANKRD33B, CLK3, FAM167A, CELF4, ATP9B, ZBTB47, JADE2, ARVCF, SYNGR3, SLC35F1, GFPT1, GPR137C, STRBP, PPARGC1A, DPY19L3, LRRC57, WDR47, OR51E2, RASGEF1A, GNAO1, TNNT2, LDLRAD4, ODF2, TPD52, MICALL1, PLPPR4, EIF3E, COL4A2, SERINC3, MYLK, RNF139, BPNT2, NAA50, TMTC2, XKR6, MIER2, SMARCD3, VASH2, PTPRD, SYT9, PEX11G, SDC2, DYNC1I2, PLXNA2, NALF1, FKBP9, ROBO1, MAFG, SH3BP4, ANKRD40, TIPRL, ENPP3, CDK6, GDE1, EXOC4, STXBP5, ZBTB39, AKAIN1, DNAL1, TCF12, PALLD, KLHL29, RAD51, SMG7, ZMIZ1, RNF32, CHFR, DIP2A, EYA1, PRKX, OTOP3, KCNK2, ASB13, MAP3K10, LMO7, RRP1B, PAX5, PLCH2, TJAP1, SREK1, RBKS, CIB2, CFLAR, PTPRK, DAZAP1, TTK, INTS2, SLC6A11, SPART, HEBP1, KCNS2, MUC13, KCNK17, TRMU, CACNB4, SHC3, ACSL6, ESM1, TMEM163, PHC3, RCN1, FBXO8, CA2, KCNK7, PTK7, NRXN3, LRBA, EAF2, PLD5, RMDN2, SERTAD4, MANEAL, TIMP4, ERRFI1, NRCAM, GAPVD1, ARHGEF12, BICD1, WBP1L, FBXO41, ZC4H2, OR52B2, CLDN18, ZDHHC2, PUM2, ZFYVE28, PPP2R2C, ARID4B, MAGI2, GLIS3, GRM3, RABGAP1L, SPECC1L, NRXN1, CNDP1, KCNS3, RAB30, RNF144B, STARD4, SLC38A10, HECA, ADH6, SLAIN2, MDGA1, ZC3H11A, CHCHD3, C11orf97, DOCK9, LHX8, INO80, LMO3, IMPG2, CNNM2, ANKRD44, TRADD, FUT9, CNTN1, LRIT2, SYT13, KCNH6, CUX1, PRR5L, EIF5A, SGCG, RYBP, NLK, DLG2, C10orf143, GUF1, IRS4, SERTAD2, CTTNBP2NL, ARHGAP5, ELL, USP32, ISM1, RNF103, ADGRB1, RABEP1, TRPC7, SLCO1B1, SLC27A1, NFE2L1, RALY, GPRIN3, BPGM, BICDL1, ST18, GPRC5B, PCDH19, SOCS6, KCTD16, YY1, MYT1L, DNAJC13, TTBK2, NAPEPLD, LRRC1, UBASH3B, UBASH3A, GIN1, NPAS2, NAA15, CRTAP, IKZF1, KCNMA1, LINGO2, IL34, SEMA6A, ADIPOQ, CIB1, PON2, CSDC2, B3GAT1, CXCL12, MPZL1, USP34, GOLT1B, GPR173, DCBLD2, KLHL1, HVCN1, ARK2C, KLF12, NPY1R, CCNG2, MAPK10, HS3ST2, SLC30A6, MAP3K13, IFIH1, TXNRD2, NAP1L4, TLL1, KATNAL1, RFTN2, PPP4R2, MYH11, FIGN, LUM, CHL1, CNOT2, CAPN3, TANK, ADAM33, ATXN7, AGPS, AKAP1, TAC1, MMP24, KIF15, TULP3, SLAIN1, NDST3, FBXL14, NUDT7, C1orf53, KCNJ12, CHAD, TMEM129, AGAP1, GPR12, JMJD4, GFRA4, COMMD5, INSYN2A, SLC16A7, LRRN3, KCNA6, GMPPA, ECD, NTRK2, ANKRD50, FLRT2, SRC, KCNH5, NFATC3, BCL9, TRIM23, PLEKHM3, ATXN10, SLC2A13, RELN, SLC1A2, DTNA, GNAZ, ENPP1, MORC3, CAP2, USP31, CACUL1, CPA6, CNTRL, RIMS1, PRTFDC1, LRIG1, BRD3, ZBTB1, TPH1, ELFN2, TFAP2E, INSR, KLHL4, EIPR1, MVB12B, SLC7A11, GATA3, MCC, RHOBTB1, BZW2, CLCA2, SLC6A17, ZRSR2, INPP4B, BRAF, KLF11, KCNAB3, DCLK1, CLIP4, KLHL9, HS6ST3, AP3M1, SLC22A23, TIAM1, SIRT4, SGCB, MAN1A2, ASPNAT, SNX8, SHANK2, FAM53B, PEDS1, FOXE3, CBX8, BCO2, MAST4, GEMIN2, EBF3, KCNV1, HOXC10, TMCO4, KCNQ3, ROM1, RTN4, AKAP6, SLC7A2, CABLES1, ZFX, CLMN, GRTP1, RAB28, OSMR, FNDC9, ABRA, L3MBTL3, MFAP3, CTNND2, NAA16, TNFAIP6, LIMD1, SNX30, ARHGAP42, GPER1, RHBDL3, WIPI1, CAPS2, CIMIP5, INHBB, CREB3L2, CELF1, COL19A1, UBE2D2, LYPD6B, ZNF654, IL6, DPH6, TRIM67, CERK, SPAST, SLC9A9, PCSK2, SGCZ, CHAT, LYSMD4, SLC5A12, GTF2A1, REXO4, KIAA1549L, DIRAS1, NIBAN1, ADGRB3, SHOC2, CCDC177, HHIP, TTC39C, ADGRL3, CDH8, PRG4, FCHSD2, GALC, DISP3, ANKRD27, PLK4, JMY, KCNQ5, MAF, ARNT, FRMD4B, PCDH9, ST8SIA5, ANKS1B, WDR44, WDR26, NELFA, ADARB2, GET4, KLHDC8B, STXBP1, EPHA8, SERBP1, TRIO, GNA12, CREG2, FAM168B, EIF3J, WBP2NL, AFF4, C3orf70, PCMTD2, RAB8B, PDCD6, ZBTB34, LRRC7, TSHZ2, GDPD5, REPS2, DHX8, KIAA1143, GUCY1A2, METTL21A, SCAF11, CAPN14, RBM18, TP53INP2, ARF1, ITPRIP, BIVM, SAMD9L, C12orf75, CARMIL1, PSTPIP1, PLXNC1, UBR2, BEND4, MEGF10, SETBP1, SELENON, MAN1A1, PI15, UBE2Q2, ADSS1, FER, BDH2, MYOCD, ATG13, STK17A, TMEM97, ABHD12, PCNX4, TGM2, UBE3A, PCLO, TMEM245, SPAG9, KCTD9, HPS4, HERPUD2, KIF2A, GPR161, ELOVL5, SHMT1, LRP1B, SH3BGR, CORIN, ENTPD3, TXNDC5, GUSB, PRRT1B, RPS6KA3, EBF1, SFT2D3, TTC9, SLC60A1, THSD7A, TBC1D8, RMI2, SERPINI1, SKI, LPAR3, ITPRIPL2, TNR, KDM6A, LARP4B, TMEM26, KCNH1, TMEM121, SHC4, ANO3, ALDH5A1, SPRED2, CDC42SE2, NMRAL1, GFOD1, SLC35B2, SLC24A3, CERT1, ZDHHC15, SLC40A1, KIAA1328, NRAP, MOCS1, HAPLN1, SATB2, KCNT1, RAPGEF2, ROBO2, TBL1XR1, FILIP1, GPT, FAM3C, BLTP3B, SDCCAG8, TOP2B, EGFR, TRPC4AP, SPTSSB, FBRSL1, STX17, ACP3, SPATA6L, GRSF1, CCN2

Column: Data_Sheet_2.xlsx-Table_S6-Unnamed_2
Caption: mimics were synthesized by GenePharma Co., Ltd., (Shanghai, China); the sequences are listed in **Supplementary Table 1**  Click here for additional data file
Genes (267): TPD52, MAN2A1, HECW1, PRKG1, STXBP1, EIF3J, SREK1, TNC, KCTD16, LRRFIP1, VASH2, KLHL29, SH3KBP1, TANC2, PUM2, DNAJC13, PPARGC1A, SLC12A2, UBE3A, LMO7, PIEZO2, ARHGAP5, PPP4R2, GOLT1B, EBF3, CCDC6, L3MBTL3, DAZAP1, KLHL11, CACNB4, TRIO, SEMA6A, RAPGEF4, EPHA5, TMTC2, ARHGEF12, KCNQ5, ROBO2, SHANK2, ONECUT2, MCC, ZC4H2, PTPRM, SEC14L1, INSIG1, SPRED2, RAPGEF2, ARID4B, TSHZ2, NRXN3, MAGI2, SLC35F1, KLF9, MYO5A, PRKX, ANKS1B, RYBP, GSKIP, PPP2R2A, KIF2A, LRRC7, GRM1, AGAP1, CTTNBP2NL, MITF, CERT1, WDR47, BICD1, ZBTB34, GNB1, BPNT2, CCN2, FOXN2, ZBTB20, ZNF654, ACSL1, SOX6, SESN3, UBE2V2, NFATC3, SORBS1, MEF2C, KCNH1, LRP1B, SPHKAP, LIMD1, FCHSD2, FLRT3, USP31, PLCL2, CADM2, ELOVL5, SETBP1, PEX5L, DLG2, SATB2, PPP2R2C, WASL, YY1, SDC2, HS6ST3, FIGN, TOX3, BIRC6, TXNDC5, MBNL2, TMEM132B, CLK3, JDP2, RNF103, AFF4, CTNND2, APPBP2, HS3ST2, KCNB1, SASH1, RELN, GRIK2, FAM20B, MTF2, SLC22A23, THOC2, TTC39C, CA2, TLL1, PTPRA, OBI1, NAA15, CELF4, BRPF3, CPNE8, TCF12, HOXD10, CBX8, COPS7B, CELF1, SMG7, KCNK2, KCND2, SPAST, LGR4, WDR44, PTPRR, SGCD, NPAS2, GPRC5B, ARK2C, SERTAD4, ROBO1, PDE8B, PDE7A, CSMD3, LRAT, HIVEP1, HERPUD2, TRPC3, SHC3, BIVM, CNTN1, RNF139, TFAP2E, TBC1D8B, RFX3, EXOC5, DPP6, CEP85L, RHOBTB1, USP32, UBE2H, RABEP1, SHISA6, IDH3A, KCNH5, RET, FAM3C, INTS6, UBR3, RCOR1, NAV3, SLC6A1, SLC17A6, ANKRD44, SNX4, DCUN1D1, SALL3, MIER3, VPS37A, METTL21A, RASGEF1A, SFMBT1, CDC42SE2, WDR48, RGS20, GRM3, SERPINI1, HAPLN1, ORC5, KIF13A, SHOC2, BCAT1, PSD2, SOCS6, POU3F3, RNF38, DOCK9, PHF6, THRB, LRIG1, BBX, SNCB, LDLRAD4, SERTAD2, EXTL3, MYT1L, PTP4A1, STXBP5, SLCO5A1, PAK3, GLCE, TMEM163, CNOT2, LGALSL, ST18, SERBP1, RIMS1, INHBB, LARP4B, SLAIN2, ZFYVE28, SPAG9, SHC4, PLD5, RAB8B, CABLES1, KCTD9, RAB1A, SGCZ, WDR26, NMT2, CREB1, LRRN1, ASIC1, PKP4, FBRSL1, CNNM2, NPY1R, RABGAP1L, USP34, NRXN1, DPY19L3, ZFX, TOB1, SH3RF1, EBF1, BCL9, RPS6KA3, HLF, GUCY1A2, PTPRK, JMY, SV2B, LMO3, DIP2A, SLITRK6, FRMD4B, GPR137C, TRHDE

Column: Data_Sheet_2.xlsx-Table_S7-Table_S7_Embryonic_up-regulated_genes_in_skeletal_muscle_development_SRA_database_with_accession_number_PRJNA516545
Caption: mimics were synthesized by GenePharma Co., Ltd., (Shanghai, China); the sequences are listed in **Supplementary Table 1**  Click here for additional data file
Genes (687): PLD3, DUSP23, TEX264, KIAA0040, MYCBPAP, DECR1, NBL1, SLC43A2, ZBTB21, COQ8A, RGS4, AKAP7, HS3ST1, RPL28, PPP1R3A, CDH13, ITGAD, HRH3, MTSS1, MAMLD1, SIM2, SPTB, LRRN4, GAB3, MBL2, BCKDHB, DENND2C, CSF2RB, CAVIN1, KLHL41, LRRC39, RXRA, PHETA2, PKD1, ASB2, PRKAR2B, TMOD4, NLRC5, BTG2, TGM2, OLFML2B, HSPB1, TP53TG5, HAGHL, ATP5F1D, TAMALIN, PRKAB2, CAVIN4, RPL29, VTN, EFHD2, RREB1, GDA, TLR5, BNIP3, STRIP2, LDHD, CD81, DENND1B, CMYA5, DUSP26, PRXL2C, TENT5B, MAPKBP1, MLIP, PNRC1, STARD9, JCAD, DPT, ATP1B4, WNT4, LCK, L1CAM, CFD, ACTA1, SLC6A8, ADRB1, STXBP1, SRL, FSTL3, PLXNA4, FGF13, ITIH5, IDH2, GATA2, CPNE3, SHISA4, CCDC112, COL4A2, PKNOX2, SERPINF1, MTR, FOS, IL34, CFTR, TNNT3, FKBP1A, DNAJB4, MCF2, NCKAP5, CAND2, SLC25A42, ANKRD11, KLHL21, FYCO1, SGCD, TRPV1, POPDC1, POPDC3, PLXND1, OCLN, IPO13, ARHGEF9, INPP5D, MYO18A, DNAH3, OTUD1, COL15A1, CD74, MSRB3, LRRC58, AGPAT2, SYNE3, RTKN, PODXL, CAV1, EEF1A2, SLC28A2, MYBPH, PLXNB1, EFEMP1, ZNF106, TMEM38A, PEAR1, DMTN, FOXO3, MYL1, FBXO48, MILR1, LAMA4, KIAA1217, RHOC, SPATA1, NFIX, SGCA, GPR146, MNT, HSPG2, MAPKAPK2, PLBD2, ANXA2, SH2B2, POF1B, BHLHA15, FBP2, MPP4, ARX, TPM1, SLC4A7, ADGRL4, ZBTB7A, TMEM255B, PROS1, MYOCD, PIK3R6, YTHDF3, ARRDC1, CYSTM1, RALY, FNDC1, WDR74, SLC2A5, PLA2G4B, EMCN, ANKS1A, AFAP1L1, STYX, IP6K3, FERMT2, TRPC6, DCAF6, LRRC20, MTHFD2, CFHR2, TNS2, FBXO32, CAV2, TOMM40L, NAALAD2, CCPG1, PLPP7, ALOX5, BCL2, RNF169, ASB5, TNNC2, AKAP6, GMPR, TINAGL1, HTR2C, LMO7, SVEP1, SLAMF8, CKM, SFTPA1, GATM, CNGA3, SEMA3G, FLOT1, ATCAY, TCF15, KLF5, ADSL, MISP, MYO7B, ST6GALNAC4, HIF3A, GFI1B, BHLHE40, TMEFF1, ISLR, TEK, ADRB2, TACC2, PDXK, DES, CDKN2C, TMEM82, LSMEM1, SMARCD3, PPP1R12B, WWP1, COL4A1, PGM1, CIDEA, HS3ST5, GPR157, AK1, PDK2, PLPP3, ST6GAL1, MPEG1, RBM20, ATP2A1, CAPG, OLFML2A, ANGPTL5, COL16A1, TFEB, RAPGEF3, PMP22, GSN, ANGPT4, CACNA2D1, VRK3, HACD1, MUC6, MAP3K15, ADIPOQ, LECT2, STAT6, TENT5C, TEKT3, TMEM196, SDR42E2, IL6R, SLC48A1, UBE2G1, TRDN, KLHL3, MICAL2, PLEKHG1, SLC3A2, TXNIP, DRC9, TTC9, DZIP1, CLDN5, TTLL7, MSMP, LDB3, BCORL1, CYBRD1, ATF7, MAOA, SLC6A6, USP44, PTGER3, EIF3L, SEMA3B, ANGPTL2, SGCB, HHEX, MYPN, SYT10, KIAA1958, EPHA5, PTPN21, SLC25A47, SSPN, MBD2, PDLIM5, PDK4, P2RX5, SPATA7, LMTK1, SAMD4A, MLXIP, LRCH1, TEX2, ANKS1B, IGFBP7, EGF, CRIP1, ITSN2, RGS2, ANO8, SIK1, STIM1, OLFML1, FSD2, SPON2, ALPK2, FBXO40, LRRC38, PIBF1, FNIP1, LAMA2, TMEM117, COMT, EPHB1, ZNF366, APLNR, SIAH1, MYORG, VNN1, PDE6C, C1QTNF2, OIT3, CAVIN2, ZNF395, NDRG1, PHC3, FZD2, NFKBIA, MYO18B, SRPK3, SLC9B2, NID1, IL1RAP, ZC2HC1A, GSTT1, FLT1, ACE, DAB2IP, UCKL1, EIF4EBP1, CPNE9, HAL, ARHGAP36, P2RY14, SCMH1, SLC2A12, HNMT, GNGT2, LRRC66, TCP11L2, WHAMM, OBSCN, GABRA1, RUSC2, ZNF703, SESN1, ATP2C2, LCN8, EDA2R, ILDR2, BAHCC1, FOXD3, NT5C1A, COL1A1, CLDN19, BCAS3, MFAP3L, TPPP, XKRX, SCN4A, VAMP1, PLCXD1, ASB15, TM6SF1, KLHDC3, GADD45B, RASGRF2, PARP3, CACNG5, PLN, COBL, SUSD4, TSC22D3, APOA1, COCH, GATB, RPS6KA5, TUBD1, CD93, LRRC3C, MYH11, PPM1M, IGSF9B, NOS3, DYRK2, ANKRD33B, DAPK3, CYP2D6, GPR20, SYPL2, PLIN4, NHSL2, ADCY9, CREG1, RNF144B, NRBP2, MMP17, DGAT2, CORO6, SLC9A2, TCEA3, SLC2A9, CACNG1, KLHL42, CRACR2A, RNF32, KCNMA1, ABCC9, RPS29, HLX, SCN4B, USP28, MID2, CD36, RUSC1, ATF3, SH3TC1, FILIP1L, GULP1, LRP3, NEB, PRKAA2, PSMA5, SLC22A7, TMEM71, MAPKAPK3, BCL6, NTM, ADAMTS13, CAPN1, KIAA1755, HSPA2, ARHGEF37, RIMBP2, MFAP5, RANBP3L, ANK1, TRPV2, TPT1, PCOLCE, RFESD, COL28A1, FAM13B, TTPA, MXD4, CTBS, FSHR, SLCO2B1, ANXA1, CPS1, BCAR3, ETNK2, USP25, XIRP1, PRPS2, SSH2, SGK1, DUSP10, CASKIN2, PLA1A, PHLDB1, CNKSR1, TMCC2, TRAF3IP3, RCSD1, DNAJB5, ST6GALNAC6, SCHIP1, PLD1, KLF15, TXLNB, TNNI2, PPL, PCDH1, JPH1, MOG, TCN2, FCN2, MKNK2, FABP5, G0S2, SHANK3, CPM, EYA1, GOLIM4, PACSIN3, CNP, SNX21, PPM1A, PTGES, SELENOP, SPEN, KCNK2, SOX7, DUSP8, CDKN2AIP, OSBP2, TRIM63, SPTBN5, SLC60A1, MYCT1, OSBPL1A, TMBIM1, DNAH9, ROBO4, BATF, TFCP2L1, SP1, VWF, SESN2, RAMP2, ANK3, C1QTNF1, PDE8A, GUCY1A1, PPARGC1B, IPCEF1, IQUB, DYSF, RPL23A, VWA1, FOXG1, SGCG, ERBB4, ADSS1, PDE8B, PFKM, CCDC141, PCMTD1, SNTA1, RASD1, PIEZO1, PRELP, KLHL30, EPAS1, STBD1, PECAM1, ADAMTSL5, SMPX, MST1, CD151, EXOC6, ADRA1B, TNS1, LOX, PLXDC1, CREBRF, CTSK, TOB1, LAMB2, PABPC4, AMOTL1, UBAP1, ECM2, CD9, AFF1, EGFL7, PHYH, RASGEF1B, PAPLN, RNF217, HSPB3, GPT2, ESRRG, BDNF, ARRDC2, FHOD1, COMP, INSR, HRAS, LRRFIP1, CSRP3, JUN, BBS10, CILK1, CAPN6, BAG3, FMOD, DDIT4, EGR1, BCKDHA, GAMT, GSE1, DTNA, CILP, CYP4V2, ST3GAL6, KCNH2, CCDC91, TPP1, ZFP36L2, SLC25A29, ANTKMT, FEM1C, SMPD1, AR, LNP1, CPEB4, FAM81A, RPL27A, HDAC9, CXCL12, TRABD2A, CNN1, RYR1, CACNA1S, CUTA, PLEKHN1, EEF1A1, RASL12, CCNI, FAAP100, ISM2, TPM2, COL18A1, IRF2, GAPDH, ABCC5, YPEL1, SCARF1, SALL4, CEBPB, CA3, LGR6, RASSF7, ABCA8, UQCC5, VWA3A, KIT, IRF2BP2, USP2, LY86, AGBL4, NEURL1, APOBEC2, RAPGEF5, TAPBP, NFIC, GJA4, AOX1, CEBPD, DPEP1, AARSD1, MYOZ1, CPEB3, BTC, CPQ, NTN4, ADH1C, SYNC, PDE4DIP, STOM, OVCH2, ATP6V0A1, SMTNL1, P3H2, RGS5, PLCL2, ACVRL1, DHRS7C
